Paper: PMC7691002
Source: Rummagene, which extracts columns of genes from supplementary tables. Genes are given as human symbols even where the study used another organism, and not in the table's order.

Column: 3469840.f1.docx-0-Gene
Caption: Table 1: the list of the primers used for sequence validation  Click here for additional data file
Genes (15): BACH1 BECN1 DDIT3 FTH1 GCLC GPX4 HMOX1 HSPA5 NFE2L2 RELA SQSTM1 TFRC USF1 VDAC2 XBP1
